Paper: PMC9924264
Gene lists read by software from the paper's tables and supplementary files (Rummagene). Names were converted to human gene symbols, whatever the organism studied; row order is not kept.

Column: jm2c01886_si_001.pdf-4-Unnamed_2; jm2c01886_si_001.pdf-15-Unnamed_2; jm2c01886_si_001.pdf-26-Unnamed_2
Genes (23): AURKC, AKT3, AURKA, ACVRL1, AKT2, ALK, NUAK1, MAP3K6, AAK1, AKT1, ABL2, ACVR2A, ACVR1B, COQ8B, PRKAA1, ANKK1, PRKAA2, COQ8A, ACVR2B, ABL1, ACVR1, AURKB, MAP3K5

Column: jm2c01886_si_001.pdf-5-AXL; jm2c01886_si_001.pdf-16-AXL; jm2c01886_si_001.pdf-27-AXL
Genes (37): CAMKK1, CDKL3, CDK13, CDKL5, CAMK1, CAMK2D, BMX, CAMK4, CDK4, CDK2, BUB1, CASK, CDK7, CDK3, CDK11A, BMP2K, BMPR2, CDKL1, BLK, CDK11B, CAMK2G, BRAF, BTK, CDK8, PTK6, CDK5, CAMKK2, BRSK2, CDK9, CAMK1D, CDKL2, BRSK1, CAMK1G, BMPR1A, CAMK2B, BMPR1B, CAMK2A

Column: jm2c01886_si_001.pdf-5-AXL_1; jm2c01886_si_001.pdf-16-AXL_1; jm2c01886_si_001.pdf-27-AXL_1
Genes (39): PTK6, CDK19, CDKL5, CASK, CDKL3, BMP2K, CDK8, CAMKK2, CDK5, BMPR1A, CAMK1D, CAMKK1, BMX, CDK3, BUB1, BMPR1B, BMPR2, CAMK1G, BLK, CDK11B, BRAF, CDK13, BRSK2, CAMK2B, CAMK4, CDK2, CDKL2, CAMK2D, CDKL1, CAMK2G, PNCK, CDK11A, CDK9, CDK4, BRSK1, BTK, CDK7, CAMK2A, CAMK1

Column: jm2c01886_si_001.pdf-6-CHEK1; jm2c01886_si_001.pdf-17-CHEK1; jm2c01886_si_001.pdf-28-CHEK1
Genes (34): CSNK1G3, DYRK2, STK17A, CIT, CSK, DCLK3, CSF1R, CSNK1A1, CSNK1E, CLK3, CDC42BPG, DDR2, DCLK2, DAPK2, MATK, CLK2, CLK1, CSNK2A2, CSNK1G1, CSNK1A1L, DAPK3, DAPK1, CSNK2A1, STK17B, DCLK1, EGFR, DYRK1A, CSNK1G2, DDR1, CSNK1D, DYRK1B, CLK4, DMPK, CHEK2

Column: jm2c01886_si_001.pdf-6-CHEK1_1; jm2c01886_si_001.pdf-17-CHEK1_1; jm2c01886_si_001.pdf-28-CHEK1_1
Genes (35): DCLK1, DCLK2, DAPK3, DDR2, STK17B, CHEK2, DYRK1B, CLK3, CLK1, CSF1R, DYRK2, CSNK1A1, MATK, CSNK2A2, DDR1, DMPK, CLK2, DAPK2, CLK4, DCLK3, CSNK1G3, CIT, DAPK1, CSNK2A1, MAP3K12, DYRK1A, EGFR, CSNK1A1L, STK17A, CSNK1E, CSNK1G2, CSNK1D, CSK, CDC42BPG, CSNK1G1

Column: jm2c01886_si_001.pdf-7-EGFR_L858R; jm2c01886_si_001.pdf-18-EGFR_L858R; jm2c01886_si_001.pdf-29-EGFR_L858R
Genes (32): FGR, MAPK7, EPHA4, MAPK15, MAPK3, FGFR1, FER, EPHA6, FGFR3, MAPK1, EPHA5, FGFR2, ERBB2, FGFR4, EPHB3, PTK2, EPHA3, EPHB6, EPHA8, ERN1, ERBB3, EIF2AK1, EPHA1, EPHB2, EPHA2, FLT1, EPHB1, FLT3, EPHA7, FES, EPHB4, ERBB4

Column: jm2c01886_si_001.pdf-7-EGFR; jm2c01886_si_001.pdf-18-EGFR; jm2c01886_si_001.pdf-29-EGFR
Genes (35): EPHA8, FES, FGFR3, EPHA1, EIF2AK1, FGFR1, EGFR, FGFR4, FLT1, EPHB4, EPHA6, FGR, EPHB1, EPHA3, EPHB3, FER, MAPK6, EPHA2, ERBB4, EPHB2, FLT3, MAPK7, EPHA5, ERBB2, EPHB6, MAPK4, EPHA7, PTK2, FGFR2, MAPK3, ERBB3, MAPK1, EPHA4, ERN1, MAPK15

Column: jm2c01886_si_001.pdf-8-FLT3_ITD; jm2c01886_si_001.pdf-19-FLT3_ITD; jm2c01886_si_001.pdf-30-FLT3_ITD
Genes (31): HIPK4, GSK3B, HIPK3, CILK1, MAPK8, IRAK4, HCK, GRK3, FRK, GRK7, IRAK3, MAP4K1, IKBKE, CHUK, HASPIN, IKBKB, HUNK, FYN, IRAK1, GAK, HIPK1, GRK1, INSR, GSK3A, FLT4, HIPK2, GRK2, GRK4, ITK, IGF1R, INSRR

Column: jm2c01886_si_001.pdf-8-FLT3; jm2c01886_si_001.pdf-19-FLT3; jm2c01886_si_001.pdf-30-FLT3
Genes (36): EIF2AK4, HCK, HIPK3, HIPK4, GRK2, FLT4, IRAK1, FYN, GRK1, MAPK8, HASPIN, IKBKE, FRK, CHUK, FLT3, INSRR, HIPK1, JAK3, HUNK, GSK3B, IRAK4, JAK2, INSR, GRK7, HIPK2, GRK3, JAK1, MAP4K1, IRAK3, GSK3A, IKBKB, GAK, GRK4, CILK1, IGF1R, ITK

Column: jm2c01886_si_001.pdf-9-JNK2; jm2c01886_si_001.pdf-9-MAPK9; jm2c01886_si_001.pdf-20-JNK2; jm2c01886_si_001.pdf-20-MAPK9; jm2c01886_si_001.pdf-31-JNK2; and 1 more
Genes (33): LCK, MARK1, LATS1, MAP3K1, KIT, STK11, MARK4, MAP3K2, MAST1, LIMK1, MAP3K15, MAP4K5, MARK3, MAPKAPK2, LATS2, MAP3K13, LTK, LIMK2, MAP4K4, MAP2K2, MAPKAPK5, MAP3K3, MAP2K3, LYN, MAP3K4, MAPK10, LRRK2, STK10, MAP4K2, MARK2, MAP4K3, MAP2K1, MAK

Column: jm2c01886_si_001.pdf-10-MEK4; jm2c01886_si_001.pdf-21-MEK4; jm2c01886_si_001.pdf-32-MEK4
Genes (37): MYLK, MST1R, MELK, MYO3B, NEK9, MINK1, MAP2K5, NEK6, STK38L, NEK1, MTOR, STK26, MYO3A, NEK2, MAP2K6, MAP3K9, MYLK2, NEK4, NEK11, STK3, MKNK1, MET, MAP3K11, NEK3, MYLK4, MUSK, CDC42BPA, CDC42BPB, NEK10, NEK5, STK24, MKNK2, MAP2K7, NEK7, MST1, MAP3K10, MERTK

Column: jm2c01886_si_001.pdf-10-MAP2K4; jm2c01886_si_001.pdf-21-MAP2K4; jm2c01886_si_001.pdf-32-MAP2K4
Genes (40): NEK11, MYLK2, STK26, CDC42BPB, MYLK4, MELK, MTOR, STK4, MUSK, NEK4, MAP3K11, NEK3, MYLK3, MAP2K6, NEK2, NEK7, MST1R, MAP3K14, MAP3K10, NEK1, MYO3B, CDC42BPA, MAP2K7, STK24, STK3, NEK6, MINK1, NEK5, MKNK2, MYLK, MERTK, NEK9, NEK10, MYO3A, STK38L, MKNK1, MAP3K9, MAP2K5, MET, STK38

Column: jm2c01886_si_001.pdf-11-NIM1; jm2c01886_si_001.pdf-22-NIM1; jm2c01886_si_001.pdf-33-NIM1
Genes (27): PIK3CD, PDGFRA, PAK6, PAK4, CDK17, PIKFYVE, CDK14, CDK15, PHKG2, CDK16, PIK3CG, PIK3CB, PIK3C2G, CDK18, PAK1, PHKG1, NLK, PDGFRB, PAK2, PIK3C2B, PAK3, PAK5, PI4KB, PDPK1, PIM1, PIK3CA, OSR1

Column: jm2c01886_si_001.pdf-11-MGC42105; jm2c01886_si_001.pdf-22-MGC42105; jm2c01886_si_001.pdf-33-MGC42105
Genes (31): OXSR1, PAK1, PIK3CD, PAK6, PHKG2, PIK3CB, CDK18, MAPK14, PDGFRB, PIM1, CDK15, PIK3CG, PIKFYVE, PI4KB, PAK2, PAK3, PAK4, CDK16, PIK3C2B, CDK17, PAK5, PDPK1, CDK14, PHKG1, MAPK11, PIK3C2G, PIK3CA, MAPK12, NLK, MAPK13, PDGFRA

Column: jm2c01886_si_001.pdf-12-PIM2; jm2c01886_si_001.pdf-23-PIM2; jm2c01886_si_001.pdf-34-PIM2
Genes (35): PRKCI, SIK3, PLK4, RIOK1, PRKG1, PRKD1, PTK2B, DSTYK, PRKX, PRKCH, PLK2, PKN2, PRKD2, EIF2AK2, PLK3, RIPK2, PLK1, RIPK4, PRKD3, RIOK2, PRKCQ, RIOK3, RAF1, PIP4K2C, RET, PIP4K2B, PIP5K1A, PRKG2, PIP5K1C, PKN1, PRKCE, PRKCD, PIM3, RIPK1, PKMYT1

Column: jm2c01886_si_001.pdf-12-PIM2_1; jm2c01886_si_001.pdf-23-PIM2_1; jm2c01886_si_001.pdf-34-PIM2_1
Genes (37): PKMYT1, PLK3, PIP4K2B, PRKG2, PKN1, RIOK1, PRKCD, PLK4, PRKCE, PIP4K2C, PIM3, PTK2B, RIPK1, PLK2, PRKCI, PRP4K, PRKACA, RET, RAF1, PRKD3, DSTYK, PRKX, PKN2, RIOK3, PRKD2, RIPK4, PRKCQ, RIOK2, PIP5K1A, PRKG1, PRKCH, PLK1, EIF2AK2, RIPK2, PRKD1, PIP5K1C, PRKACB

Column: jm2c01886_si_001.pdf-13-ROCK1; jm2c01886_si_001.pdf-24-ROCK1; jm2c01886_si_001.pdf-35-ROCK1
Genes (27): STK16, TAOK1, STK36, TBK1, RPS6KB1, TAOK3, ROS1, SIK2, NUAK2, STK35, SGK1, SRMS, SRPK1, SRPK3, SYK, ROCK2, TEC, STK39, STK33, SNRK, SGK3, SBK1, SRC, SLK, SGK2, SRPK2, TAOK2

Column: jm2c01886_si_001.pdf-13-ROCK1_1; jm2c01886_si_001.pdf-24-ROCK1_1; jm2c01886_si_001.pdf-35-ROCK1_1
Genes (35): NUAK2, RPS6KA2, RPS6KB1, STK16, SRMS, SRPK1, SLK, SRC, SNRK, TAOK1, SIK2, STK36, TAOK2, RPS6KA3, TAOK3, ROCK2, TBK1, SGK3, RPS6KA4, SRPK3, SGK2, RPS6KA5, STK35, STK33, TEC, RPS6KA6, MAP3K7, SBK1, SRPK2, SGK1, ROS1, STK39, SYK, RPS6KA1, SIK1

Column: jm2c01886_si_001.pdf-14-TESK1; jm2c01886_si_001.pdf-25-TESK1; jm2c01886_si_001.pdf-36-TESK1
Genes (38): NTRK2, STK25, WEE2, ULK1, TRPM6, TLK2, NTRK3, TIE1, STK32C, TXK, WNK2, TEK, TSSK3, VRK2, TNK1, TNK2, TSSK1B, ZAP70, TNIK, WNK1, WNK4, MAP3K20, WEE1, NTRK1, ULK3, MAP3K19, WNK3, TGFBR1, TGFBR2, ULK2, TLK1, TNNI3K, STK32A, TTK, STK32B, KDR, TYRO3, PIK3C3

Column: jm2c01886_si_001.pdf-14-TESK1_1; jm2c01886_si_001.pdf-25-TESK1_1; jm2c01886_si_001.pdf-36-TESK1_1
Genes (40): KDR, TGFBR1, STK32A, WNK2, MAP3K20, WNK4, TRPM6, VRK2, NTRK3, PIK3C3, TNK2, TYK2, TNNI3K, STK32C, TXK, ZAP70, STK32B, TSSK1B, TGFBR2, TYRO3, TTK, TLK2, TNK1, ULK1, WNK3, ULK2, TSSK3, ULK3, WEE1, TIE1, TEK, YES1, TLK1, WNK1, TNIK, NTRK1, WEE2, MAP3K19, NTRK2, STK25
